Paper: PMC12580959 (part 2 of 2)
Source: Rummagene, which extracts columns of genes from supplementary tables. Genes are given as human symbols even where the study used another organism, and not in the table's order.

Column: ab-25-0108-Supplementary-4.xlsx-Sheet1-Unnamed_4
Genes (2195): A1CF, A2M, AAAS, AACS, AADACL4, AATF, ABCA7, ABCA8, ABCB11, ABCC10, ABCD2, ABCG4, ABCG5, ABHD3, ABHD5, ABI3, ABLIM1, ABLIM3, ABTB2, ACACA, ACAP2, ACAP3, ACAT2, ACBD5, ACBD7, ACE, ACE2, ACER1, ACHE, ACMSD, ACOD1, ACP2, ACSL3, ACSL4, ACSL6, ACSM3, ACSM5, ACTA1, ACTC1, ACTL6A, ACVR2B, ADAM28, ADAMTS18, ADAMTS20, ADAMTS3, ADAMTS5, ADAMTS6, ADAMTS9, ADAMTSL1, ADCY8, ADGRB2, ADGRG1, ADIPOQ, ADIPOR2, ADK, ADRA2C, AFAP1, AFF1, AFF4, AFMID, AFP, AGAP3, AGBL4, AGMO, AGPAT5, AGR3, AGTR2, AHI1, AIFM2, AKAP7, AKR1B1, AKR1D1, ALCAM, ALDH1A3, ALDH1L2, ALDH5A1, ALG10, ALG11, ALKAL2, ALOX5, ALOX5AP, ALPI, ALYREF, AMD1, AMH, AMHR2, AMN, AMY2A, ANG, ANGPT2, ANGPTL1, ANGPTL3, ANGPTL5, ANK2, ANK3, ANKFY1, ANKRD22, ANKRD60, ANKRD9, ANKS1B, ANLN, ANO3, ANO5, ANO6, ANO9, ANP32B, ANPEP, ANTKMT, ANXA10, ANXA6, AOC3, AP3B2, AP3M2, APAF1, APBA2, APCDD1L, APLN, APOA2, APOA4, APOA5, APOB, AQP11, AQP12A, AR, ARFGEF2, ARHGAP11A, ARHGAP19, ARHGAP24, ARHGAP32, ARHGAP45, ARHGDIB, ARHGEF1, ARHGEF10, ARHGEF18, ARHGEF19, ARHGEF3, ARHGEF38, ARHGEF39, ARL10, ARL13B, ARL16, ARL3, ARL4C, ARNT2, ARRDC1, ARSB, ARSJ, ARSL, ARVCF, ASAP1, ASAP3, ASB12, ASB4, ASIC1, ASPA, ASPM, ATAD3A, ATF3, ATG4A, ATG9A, ATIC, ATL1, ATOSB, ATP10A, ATP10B, ATP11A, ATP12A, ATP13A3, ATP1B3, ATP2A3, ATP6V0C, ATP8B1, ATP9B, ATRN, AURKA, AZI2, B2M, B3GALT6, B3GNT2, B3GNT5, B3GNT7, B4GALT5, BACH1, BAIAP2L2, BARD1, BASP1, BATF3, BBS4, BCKDHB, BCL2, BCL2A1, BCL2L14, BCL9L, BCO1, BEND2, BEND6, BEND7, BHLHE22, BHLHE40, BHMT, BICC1, BIRC2, BIRC5, BIRC7, BLM, BLTP1, BLVRA, BMAL2, BMP10, BMP4, BMP5, BMS1, BNC1, BOLL, BORA, BPHL, BRCA1, BRCA2, BRIP1, BROX, BST1, BSX, BTF3L4, BTG2, BTK, BTLA, BUB1, BUB1B, BYSL, C12orf75, C1QA, C1QB, C1QBP, C1QC, C1QL1, C1QTNF2, C1QTNF8, C1QTNF9, C3AR1, C7, C8G, CA10, CA13, CA2, CA4, CA7, CA9, CACNA1C, CACNA1H, CACNB2, CACUL1, CAD, CADM3, CADPS, CALB1, CALCA, CAMK1G, CAMK4, CAMKK2, CAPN8, CAPN9, CASP7, CASQ2, CASTOR1, CASTOR2, CAV1, CAV2, CBLN4, CBR4, CBX1, CBX7, CBY1, CCDC137, CCDC14, CCDC148, CCDC15, CCDC181, CCDC186, CCDC42, CCDC66, CCDC77, CCK, CCL1, CCL20, CCL4, CCNA2, CCNB2, CCNB3, CCND1, CCNE2, CCNG2, CCNY, CCR4, CCR6, CCT3, CCT6A, CCT8, CD101, CD180, CD226, CD244, CD247, CD274, CD34, CD36, CD3D, CD3E, CD44, CD5, CD7, CD72, CD74, CD79B, CD83, CDA, CDC14A, CDC20, CDC42BPB, CDC45, CDCA3, CDCA7, CDCA7L, CDH2, CDH20, CDHR2, CDHR5, CDK1, CDKL1, CDKN1A, CDKN2A, CDO1, CDON, CDT1, CEL, CEMIP, CENPC, CENPF, CENPH, CENPI, CENPM, CENPN, CENPP, CENPQ, CENPT, CENPU, CENPW, CEP162, CEP170, CEP192, CEP20, CEP290, CEP57, CEP78, CEP95, CER1, CERS6, CERT1, CETN1, CFAP210, CFAP36, CFAP45, CFAP65, CFAP69, CFC1B, CFD, CFI, CH25H, CHAC1, CHAF1B, CHCHD1, CHD2, CHD5, CHD6, CHEK1, CHN1, CHODL, CHP1, CHRM2, CHRM5, CHRNA3, CHRNA7, CHSY1, CHTF8, CIDEC, CIP2A, CIRBP, CIT, CITED4, CKAP2, CKAP4, CKMT1A, CKS2, CLDN1, CLDN10, CLDN2, CLIC5, CLIP1, CLPS, CLRN3, CLSPN, CLSTN2, CLTRN, CLVS1, CMBL, CMIP, CMPK2, CMTM3, CMTR1, CNR1, CNTN4, CNTNAP5, COBL, COL11A1, COL12A1, COL13A1, COL14A1, COL15A1, COL16A1, COL17A1, COL19A1, COL1A2, COL23A1, COL24A1, COL27A1, COL2A1, COL4A3, COL4A5, COL4A6, COL5A1, COL5A2, COL6A1, COL6A2, COL6A3, COL8A1, COL9A1, COLEC12, COMP, COPS5, CORO2A, COX18, CPA1, CPAMD8, CPB1, CPEB4, CPED1, CPM, CPNE2, CPNE4, CPNE8, CR1L, CR2, CRABP1, CRACD, CRAT, CRB1, CRB2, CREM, CRMP1, CRNKL1, CROCC, CRYAB, CRYBA4, CSE1L, CSF1R, CSNK2B, CSRP2, CST7, CSTA, CSTF2, CTNNA1, CTNNA2, CTNNBL1, CTPS1, CTRC, CTRL, CTSB, CTSE, CTSS, CUEDC1, CUTA, CUZD1, CXCL12, CYB5R5, CYLD, CYP11A1, CYP1A1, CYP21A2, CYP2C8, CYP2D6, CYP2J2, CYP2R1, CYP3A4, CYP3A7, CYP46A1, CYP4V2, CYSRT1, CYTH4, CYTIP, CYYR1, DAB2, DACH2, DACT1, DACT2, DAPK1, DAPK2, DARS2, DBN1, DCBLD2, DCDC2, DCLK3, DCTD, DCTN5, DCUN1D4, DCX, DDAH1, DDC, DDHD2, DDX10, DDX11, DDX24, DDX50, DDX55, DDX60, DEDD, DEF6, DENND11, DENND2A, DENND5B, DEPDC1, DEPDC1B, DESI1, DESI2, DGAT2, DGKK, DGUOK, DHCR24, DHCR7, DHDDS, DHRS9, DHX37, DHX58, DIMT1, DIPK1B, DIRAS2, DISP2, DISP3, DKC1, DKK1, DLC1, DLG3, DLGAP5, DLX5, DMAP1, DMRT1, DNA2, DNAH1, DNAH12, DNAH9, DNAI4, DNAI7, DNAJB9, DNAJC16, DNAJC30, DNAL4, DNALI1, DNASE1, DNASE1L3, DNER, DNM1L, DNM3, DOC2B, DOCK10, DOCK2, DOCK5, DOCK8, DOCK9, DOK4, DOK5, DOK6, DPM1, DPP4, DPP6, DPY19L4, DPYSL3, DPYSL4, DRC10, DRC5, DRC7, DRD3, DSCAM, DSCC1, DSG2, DST, DTNA, DTX3L, DUOX2, DUSP7, DUSP8, DUT, DYNC2I2, E2F7, E2F8, EAF2, EARS2, EBF3, EBNA1BP2, ECEL1, ECT2, EDEM3, EDIL3, EDN1, EDNRA, EDNRB, EFCAB5, EFNA2, EFTUD2, EGFL6, EGLN3, EHHADH, EIF2AK2, EIF3B, ELAVL2, ELAVL4, ELF3, ELK4, ELMOD1, ELN, ELOVL2, ELP2, EMILIN2, EML1, ENKUR, ENO3, ENOX1, ENPP1, ENPP3, ENPP4, ENTPD1, ENTPD7, ENTPD8, EPB41L1, EPB41L3, EPHA6, EPHX1, EPS8L2, EPSTI1, ERAP1, ERC1, ERO1A, ERP27, ERRFI1, ESCO2, ESPN, ETAA1, ETNK1, ETNK2, ETV1, ETV6, EVC, EVI2B, EXO1, EXOC3L4, EXOSC2, EXTL2, EYS, EZR, F5, FA2H, FAAP24, FABP2, FABP6, FAM107A, FAM110B, FAM114A2, FAM135A, FAM13A, FAM151B, FAM161B, FAM171A1, FAM171B, FAM174C, FAM184A, FAM234A, FAM3C, FAM43A, FANCC, FAR1, FAR2, FARS2, FARSB, FAS, FAXDC2, FBLN2, FBLN7, FBN2, FBN3, FBXL3, FBXO25, FBXO6, FCER1G, FCF1, FCGBP, FCHSD2, FDFT1, FDPS, FEN1, FERD3L, FERMT1, FERMT2, FGD3, FGF12, FGF13, FGF18, FGFR1, FGFRL1, FGG, FGGY, FGL2, FHL2, FIBIN, FIGN, FILIP1, FILIP1L, FKBP5, FKBP7, FKBP9, FLNC, FLOT2, FLRT2, FLRT3, FLVCR1, FMOD, FNDC3A, FOSL2, FOXA2, FOXG1, FRAS1, FREM1, FRK, FRMD1, FRMD3, FRMD7, FRMPD2, FSBP, FTSJ3, FUBP1, FUT7, FZD3, FZD4, FZD8, G3BP1, GAB2, GABRA3, GABRB2, GABRR2, GAD2, GAL3ST2, GALNT12, GALNT13, GALNT15, GALNT18, GAMT, GANC, GAR1, GARNL3, GART, GAS2, GAS2L3, GATA4, GATA5, GATM, GBF1, GC, GCAT, GCG, GCH1, GDA, GDF10, GDPD1, GDPD4, GEM, GET4, GFPT1, GFRA3, GGT1, GGT7, GHR, GIMAP5, GINS1, GINS3, GK, GLA, GLB1L2, GLI3, GLMN, GLRX, GLUL, GMIP, GMNN, GNE, GNG2, GNG4, GNLY, GNS, GOLGA1, GOLM1, GOLT1A, GORAB, GPC1, GPD1, GPER1, GPM6B, GPR12, GPR137B, GPR157, GPR161, GPR174, GPR20, GPR34, GPR39, GPR55, GPRC5A, GPSM1, GPT2, GPX2, GPX7, GPX8, GRAMD2B, GRAP, GREB1, GRHL1, GRIA2, GRID1, GRIN1, GRIN3A, GRM3, GRSF1, GSDME, GSTA3, GSTZ1, GTF2H4, GTPBP3, GTSE1, GUCD1, GUCY1A1, GUCY1A2, GXYLT2, GZMA, GZMK, H1-8, H6PD, HAAO, HACE1, HAGH, HAND1, HAND2, HAPLN1, HASPIN, HAUS1, HAUS3, HAUS6, HAUS8, HAVCR1, HCLS1, HEATR1, HEATR5B, HEBP1, HEG1, HELLS, HELQ, HELZ2, HENMT1, HEPACAM2, HEPH, HES6, HHLA2, HIC2, HIPK2, HIPK3, HJURP, HLA-DMA, HLCS, HMCN1, HMG20A, HMGB2, HMGB3, HMGCLL1, HMGCR, HMGCS1, HMMR, HNMT, HNRNPM, HOGA1, HOMER3, HORMAD1, HOXA2, HOXA3, HOXA5, HOXA6, HOXA7, HOXB3, HOXB4, HOXB9, HPS1, HPSE2, HPX, HRH3, HS3ST1, HSD17B7, HSP90AB1, HSPA12A, HSPB8, HTATIP2, HTR1E, HTR2C, HTR4, HTRA3, HYOU1, ICOSLG, IDI1, IFI27L2, IFI30, IFI35, IFI6, IFIH1, IFIT5, IFT122, IFT140, IFT57, IFT74, IFT81, IGF2, IGF2BP3, IGFBP2, IGLL1, IGSF1, IGSF10, IGSF5, IKBKE, IKZF1, IKZF3, IL10RA, IL12RB2, IL13RA1, IL15, IL16, IL17RA, IL17REL, IL1B, IL2, IL21R, IL22RA2, IL2RA, IL2RG, IL31RA, IL33R, IL4I1, IMPA2, IMPDH2, INCENP, INF2, INPP5D, INS, INSIG1, INTU, IRF1, IRF2, IRF4, IRF7, IRX4, ISOC1, ITGA11, ITGA6, ITGB2, ITGB4, ITPA, ITPR1, IYD, JAK1, JARID2, JAZF1, JCAD, JCHAIN, JMJD4, JMJD7, JMY, KANK3, KANK4, KAT2B, KCNC1, KCND2, KCNE2, KCNE3, KCNE4, KCNF1, KCNG4, KCNIP4, KCNJ15, KCNJ16, KCNK17, KCNK2, KCNK5, KCNK9, KCNQ3, KCNT2, KCTD15, KCTD18, KCTD3, KDF1, KHDRBS2, KHDRBS3, KIAA0319L, KIAA1958, KIF11, KIF14, KIF15, KIF18A, KIF20A, KIF23, KIF24, KIF2C, KIF4A, KL, KLF11, KLF5, KLHDC8B, KLHL4, KNOP1, KNSTRN, KNTC1, KPNA2, KPNB1, KRT19, KSR1, KY, L3MBTL1, LAMA2, LAMA5, LAMB1, LAMC2, LAMP5, LANCL2, LAP3, LAPTM5, LAT2, LCP1, LCP2, LCT, LDB2, LDLR, LEAP2, LECT2, LEO1, LGALS1, LGALS3, LGALS8, LGMN, LGR6, LHFPL2, LHFPL5, LHFPL6, LIFR, LIG3, LIMA1, LIMD1, LINGO1, LIPA, LIPI, LITAF, LMBRD1, LMNB1, LMNB2, LMO1, LMO3, LMO7, LMX1B, LONRF1, LOXL1, LPAR2, LPAR6, LRATD2, LRBA, LRCH2, LRIG3, LRIT3, LRP11, LRP12, LRP1B, LRRC17, LRRC20, LRRC40, LRRC58, LRRC8B, LRRCC1, LRRK1, LRRK2, LRRTM3, LSG1, LSM3, LSM7, LSS, LTA4H, LY6E, LY75, LY86, LY96, LYAR, LYG2, LYN, LYRM7, LZTR1, MAB21L2, MACROH2A2, MAD2L1, MAFB, MAGI3, MAMDC2, MAN1A1, MAN2A1, MAP1A, MAP1B, MAP1LC3A, MAP3K13, MAP3K15, MAP3K7CL, MAP3K8, MAP6, MAP7D1, MAP7D2, MAPK10, MAPK12, MAPK8IP1, MARCKSL1, MARCO, MAS1, MAST3, MASTL, MAT1A, MATK, MATN3, MBD3, MCF2L, MCF2L2, MCL1, MCM10, MCM2, MCM5, MCM6, MCM9, MCPH1, MCTP2, MCU, MDGA1, MDK, ME3, MED12L, MED19, MEGF11, MEIS1, MEP1B, MESD, MEST, MFAP2, MFSD11, MGARP, MGAT3, MIA3, MICALL2, MID1IP1, MID2, MIEF1, MIER2, MIPOL1, MIS12, MIS18BP1, MISP, MITF, MKI67, MKKS, MKNK2, MKX, MLLT11, MMP1, MMP10, MMP13, MMP17, MMP24, MMP27, MMP9, MMRN1, MND1, MOB3C, MOV10, MPG, MPHOSPH10, MPO, MPPED2, MPZL2, MSANTD1, MSH2, MSMO1, MST1, MSTO1, MTBP, MTHFD1, MTHFD2, MTHFR, MTMR12, MTOR, MTTP, MTURN, MUC2, MUCL3, MVB12B, MX1, MXI1, MXRA5, MYBBP1A, MYBL2, MYBPC1, MYC, MYCN, MYL4, MYLK, MYO15B, MYO16, MYO1F, MYO1G, MYO1H, MYO3B, MYO7B, MYO9B, MYOCD, MYOM2, MYORG, MYOZ3, MYPN, MZT1, NAA38, NAA60, NAAA, NADK, NAE1, NAF1, NALCN, NAMPT, NANP, NAP1L4, NAPEPLD, NARF, NARS2, NASP, NAT10, NAV2, NAV3, NBEAL1, NCAM1, NCAPD2, NCAPD3, NCF1, NCLN, NDC1, NDNF, NDRG4, NDST3, NEBL, NEDD4L, NEFM, NEK1, NEK2, NEK4, NETO1, NEUROD1, NEXN, NFASC, NFAT5, NFATC2, NFE2L1, NFIA, NFIC, NFKBIE, NFKBIZ, NHSL1, NID1, NID2, NIF3L1, NINJ2, NIP7, NIPSNAP1, NLE1, NLGN1, NLGN3, NLGN4X, NLN, NLRC3, NMI, NMNAT3, NMU, NOB1, NOC2L, NOC4L, NOL10, NOL8, NONO, NOP2, NOP56, NOP58, NOTCH2, NOX1, NOX3, NOXA1, NOXO1, NPC2, NPHP4, NPL, NPM3, NPR3, NPTN, NPTX2, NPY5R, NR0B1, NR1H3, NR1H4, NRBP1, NREP, NRP1, NRSN1, NSDHL, NSG1, NT5C2, NT5DC1, NT5DC2, NT5DC3, NTMT2, NTN3, NTNG1, NTPCR, NUCLEOLIN, NUDT16L1, NUDT6, NUDT9, NUF2, NUFIP1, NUP37, NUP43, NUP62, NUSAP1, NWD2, NXNL2, OASL, OBI1, OBSCN, OGN, OIP5, OLA1, OLFM1, OLFM4, OLFML2A, OLFML2B, OPN1LW, OPRM1, ORC1, ORMDL1, OSBPL1A, OTC, OTOP3, P2RX4, P2RX7, PAICS, PAK1, PALD1, PALS1, PANK3, PANX2, PAPPA, PAPSS2, PAQR5, PARD6G, PARP1, PARP12, PARP14, PARP4, PARP6, PARP9, PARS2, PARVG, PASK, PATJ, PAX6, PBK, PBRM1, PC, PCBP2, PCDH10, PCDH17, PCDH9, PCK1, PCMTD1, PCNA, PCNT, PCSK5, PCTP, PCYOX1, PDCD1LG2, PDCD6, PDE1A, PDE9A, PDGFC, PDGFRL, PDLIM3, PDZK1IP1, PEBP1, PEDS1, PENK, PEPD, PER2, PER3, PES1, PEX1, PEX11G, PEX5L, PFKFB3, PFKP, PFN3, PGM5, PGP, PHEX, PHF11, PHF20L1, PHGDH, PHLDB1, PHLPP1, PHLPP2, PHOX2A, PHYH, PHYHD1, PIEZO2, PIGA, PIGR, PIK3CG, PIK3R5, PIM3, PINLYP, PIP5K1B, PISD, PKD2, PKIA, PLA2G15, PLA2G1B, PLA2G4F, PLA2G7, PLAAT1, PLAC8L1, PLAT, PLAU, PLB1, PLCB2, PLCG1, PLCG2, PLCL1, PLCL2, PLEKHA1, PLEKHA7, PLEKHG5, PLEKHH1, PLIN2, PLIN3, PLIN5, PLK1, PLK2, PLK4, PLS1, PLXNA1, PLXNA4, PLXNB1, PLXNB2, PMEL, PMP22, PNLDC1, PNLIP, PNPLA2, PODN, POF1B, POGLUT2, POGLUT3, POLDIP2, POLE3, POLG, POLH, POLN, POLR1C, POLR1F, POLR2E, POLR3B, POP1, POP5, POSTN, POU4F3, POU6F2, PPARA, PPARG, PPAT, PPDPF, PPEF2, PPFIA2, PPIL6, PPL, PPM1A, PPP1R12A, PPP1R14C, PPP1R16B, PPP1R1C, PPP2R1B, PPP2R3A, PPT1, PRAP1, PRC1, PRDM11, PRDM5, PRDX4, PRELID3A, PRICKLE2, PRKAR1B, PRKCA, PRKG2, PRNP, PROC, PROKR2, PROP1, PROSER2, PRPH2, PRR13, PRR15, PRRC2B, PRRX1, PRRX2, PSAP, PSMC3IP, PSPC1, PTAFR, PTBP3, PTCHD3, PTER, PTGDS, PTGER2, PTGER3, PTGER4, PTGR1, PTGS1, PTGS2, PTK7, PTN, PTPDC1, PTPN5, PTPN6, PTPN7, PTPRC, PTPRD, PTPRE, PTPRF, PTPRJ, PTPRR, PTPRS, PTTG1, PUDP, PUS1, PWP1, PXDN, PXK, PYY, QTMAN, RAB11FIP5, RAB17, RAB22A, RAB26, RAB30, RAB32, RAB39A, RAB40C, RAB43, RAB8A, RAB9A, RABL2B, RAC2, RACGAP1, RAD51, RAD54B, RAD54L, RALGPS2, RAMP1, RAN, RANBP1, RARS1, RASD1, RASD2, RASGEF1C, RASSF5, RASSF9, RBBP7, RBBP8, RBL1, RBM19, RBM24, RBMS1, RBP1, RBP7, RBPMS2, RCAN1, RCBTB2, RCN1, RDX, REEP6, REG4, REL, RELA, REPS2, RERGL, RET, RETREG1, RFC3, RFC4, RFC5, RFFL, RFX4, RGCC, RGL1, RGN, RGR, RGS1, RGS13, RGS18, RHCG, RHNO1, RHOBTB1, RHOJ, RILP, RIMBP2, RIMS1, RIOK3, RIOX2, RLN1, RMDN2, RNASEH2B, RNF103, RNF128, RNF138, RNF145, RNF150, RNF152, RNF169, RNF19A, RNF19B, RNF213, RNF216, ROBO2, ROGDI, ROR1, ROS1, RPA3, RPF2, RPL18A, RPL21, RPL27A, RPL4, RPP25, RPS12, RPS14, RPS27L, RRAGD, RRM1, RRM2, RRP9, RSAD2, RSL1D1, RSPO3, RUBCNL, RUFY3, RUNX1, RUNX1T1, RUVBL1, RWDD3, S100A11, S100A9, SACK1D, SACS, SAG, SALL3, SAMD11, SAMD12, SAMD8, SAMD9L, SAMSN1, SAP30BP, SARDH, SAT1, SBK2, SBNO2, SC5D, SCARB1, SCD5, SCG5, SCN2A, SCN3A, SCN5A, SCPEP1, SCRIB, SCTR, SCUBE3, SDAD1, SDCBP2, SDHAF4, SDK2, SDSL, SEBOX, SEC14L1, SEC24D, SEC61A2, SECISBP2, SECISBP2L, SEH1L, SELE, SELENOH, SELENOI, SELENOM, SELENOP, SEMA3D, SEMA4B, SEMA4D, SEMA4G, SEMA5B, SERBP1, SERINC2, SERPINB2, SERPINB5, SET, SEZ6L, SF3A3, SFR1, SFXN2, SGCG, SGO1, SGPL1, SGSM2, SH2D1B, SH3BGRL3, SH3BP1, SH3D19, SHCBP1, SHISA2, SHISA3, SHROOM3, SIGMAR1, SIKE1, SIRT6, SIX6, SKA3, SKI, SKIL, SLA, SLC10A2, SLC12A8, SLC13A1, SLC13A2, SLC15A1, SLC16A10, SLC16A12, SLC16A14, SLC16A2, SLC16A4, SLC18A2, SLC18A3, SLC19A3, SLC1A1, SLC1A7, SLC22A16, SLC22A23, SLC22A3, SLC23A1, SLC24A4, SLC25A15, SLC25A4, SLC26A6, SLC26A9, SLC27A4, SLC28A2, SLC2A2, SLC2A5, SLC30A10, SLC31A1, SLC34A1, SLC34A2, SLC35F1, SLC35F2, SLC35G2, SLC36A1, SLC37A1, SLC37A2, SLC38A1, SLC38A6, SLC41A2, SLC46A3, SLC5A1, SLC5A11, SLC5A12, SLC5A8, SLC6A12, SLC6A19, SLC6A4, SLC6A9, SLC7A10, SLC7A2, SLC7A3, SLC8A1, SLC9A2, SLC9A3, SLCO3A1, SLIT3, SLITRK4, SLX4, SLX4IP, SMAD9, SMC2, SMC6, SMIM3, SMPDL3B, SMS, SNAI1, SNAI2, SNAP25, SNAP91, SNCA, SNCAIP, SND1, SNED1, SNRNP40, SNRPA1, SNRPB, SNRPD1, SNRPE, SNRPG, SNU13, SNX22, SNX25, SOAT1, SOCS1, SOCS3, SOD3, SORBS2, SORCS1, SORCS2, SORCS3, SORL1, SOS2, SOSTDC1, SOX10, SOX11, SOX5, SOX9, SP3, SPAG1, SPAG5, SPART, SPATA17, SPHKAP, SPI1, SPIDR, SPINK5, SPINT1, SPIRE2, SPNS2, SPOCK3, SPON2, SPTBN5, SPTSSA, SQLE, SRA1, SRBD1, SREBF2, SRGAP1, SRGN, SRPX, SRRM3, ST3GAL1, ST3GAL4, ST3GAL5, ST6GALNAC1, ST6GALNAC3, ST6GALNAC5, ST8SIA2, STAP1, STAR, STARD4, STARD8, STAT1, STAT3, STC2, STEAP4, STIL, STING1, STK17B, STK32C, STK38L, STK39, STMN1, STMN2, STMN3, STOX2, STRBP, STRIP2, STS, STX12, STYK1, SUCLG1, SUCNR1, SUGP2, SULT1C3, SV2C, SYBU, SYCN, SYK, SYN2, SYNC, SYNCRIP, SYNJ1, SYNJ2BP, SYPL1, SYT1, SYT12, SYT8, SYTL2, TAAR1, TAB3, TACR1, TACR2, TAF1B, TAFA1, TAGLN3, TAP1, TAP2, TAPBP, TARP, TBC1D19, TBC1D2, TBC1D30, TBCK, TCEA2, TCERG1L, TCF21, TCF4, TDP1, TEAD4, TEKT1, TEKT2, TENM3, TERF1, TEX10, TFAP2C, TFDP1, TFDP2, TGFA, TGFBR2, TGM2, TGM4, THBD, THBS2, THBS4, THOC3, THRAP3, THSD7A, THUMPD2, TICRR, TIMD4, TIMM10, TINAG, TLCD1, TLCD3A, TLCD4, TLE1, TLN2, TLR3, TLR4, TLR7, TLX3, TMA7, TMC5, TMC7, TMCC3, TMCO6, TMED3, TMEM100, TMEM132B, TMEM140, TMEM164, TMEM179, TMEM184A, TMEM196, TMEM200A, TMEM213, TMEM243, TMEM255B, TMEM26, TMEM278, TMEM37, TMEM41A, TMEM45B, TMEM50B, TMEM68, TMEM86A, TMOD2, TMPO, TMPRSS11F, TMPRSS6, TMPRSS7, TMTC2, TNFAIP3, TNFRSF11B, TNFRSF18, TNFRSF19, TNFRSF6B, TNFSF10, TNFSF15, TNMD, TNN, TNNC2, TNRC6A, TOMM7, TOP2A, TOR1AIP2, TP53I11, TPGS2, TPM1, TPPP, TPPP3, TPX2, TRA2B, TRAF5, TRAFD1, TRAIP, TRAK2, TRAM2, TRANK1, TRAPPC10, TRIM14, TRIM2, TRIM25, TRIM28, TRIM3, TRIM36, TRIP13, TRMT9B, TRPC6, TRPM2, TRPM5, TSGA10, TSPAN1, TSPAN7, TSSC4, TST, TTC12, TTC13, TTC28, TTC39B, TTC7A, TTC7B, TTC8, TTK, TTR, TUBA3E, TUBAL3, TUBB2A, TUBB2B, TUBB3, TUBD1, TUBGCP3, TUBGCP4, TXK, TXNRD3, U2AF1, UBE2C, UBE2E1, UBE2F, UBE2J1, UBE2T, UBR4, UBXN10, UBXN2A, UBXN2B, UBXN4, UBXN7, UCHL1, UCHL5, UGCG, UGP2, UGT2A1, UHRF1, UMPS, UNC13A, UNC5C, UNC79, UNC93A, UNG, UPP1, URB1, UROC1, USH2A, USP12, USP18, USP2, UTP15, UTP18, UTP20, UTP23, UTP4, UTRN, UTS2B, VAC14, VCAN, VGLL2, VILL, VIM, VIPR1, VIPR2, VMP1, VPS16, VPS26B, VPS53, VRK1, VSIG10, VSIG4, VSNL1, VWA2, VWA5B2, VWC2, VWF, WDFY1, WDFY4, WDR3, WDR31, WDR35, WDR36, WDR73, WDR77, WDR86, WEE1, WFDC2, WFDC8, WIF1, WIPF3, WNK2, WNT11, WSCD2, WWC2, WWC3, WWOX, XCL1, XCR1, XDH, XIRP1, XPC, XPO5, XRN1, YBX3, YPEL2, YPEL4, ZBTB10, ZBTB16, ZBTB21, ZBTB25, ZBTB46, ZC3H12A, ZC3H12D, ZC3HAV1, ZDHHC15, ZEB2, ZFHX4, ZFYVE16, ZFYVE19, ZFYVE26, ZGRF1, ZIC2, ZMYM2, ZMYND12, ZNF318, ZNF319, ZNF423, ZNF502, ZNF503, ZNF518B, ZNF608, ZNF618, ZNF639, ZNFX1, ZPLD1, ZSWIM7, ZZEF1

Column: ab-25-0108-supplementary-5.pdf-0-Log2FC
Genes (28): B2M, BHLHE22, CA7, CALB1, CD72, CDO1, CMPK2, CTSE, DDX60, FGG, FOXG1, GAL3ST2, GNLY, GPRC5A, GZMA, IFI6, IFIT5, IGLL1, IL1B, IL2RA, INF2, JCHAIN, KCNJ16, MST1, MX1, MYO1G, OASL, P2RX7

Column: ab-25-0108-supplementary-5.pdf-1-Log2FCsymbol
Genes (30): AR, CAV1, CBX7, CHD5, CIT, DAPK2, DKK1, DNASE1, ELK4, GHR, GRIN1, GTF2H4, GTPBP3, HSP90AB1, INS, IRF2, KIF2C, KRT19, NEFM, NOTCH2, PASK, PAX6, PC, RPS14, SCRIB, SNRPG, STK39, STMN2, TRIM28, ZBTB16

Column: ab-25-0108-supplementary-5.pdf-2-Gene_symbol
Genes (30): ACHE, CCL4, CD3D, CD79B, CLIP1, EDN1, IL15, IL1B, IL2RA, INPP5D, LGALS3, LMO7, MCM6, MITF, MMP1, MMP9, NFATC2, NOX1, P2RX7, PBRM1, PFKFB3, RELA, ROS1, RUNX1, SCG5, SLC9A3, SORBS2, SUCLG1, TGFBR2, VWF

Column: ab-25-0108-supplementary-5.pdf-3-Gene_symbol
Genes (29): AR, CAV1, CBX7, CHD5, CIT, DAPK2, DKK1, DNASE1, ELK4, GHR, GRIN1, GTF2H4, GTPBP3, HSP90AB1, INS, IRF2, KIF2C, KRT19, NEFM, NOTCH2, PASK, PC, RPS14, SCRIB, SNRPG, STK39, STMN2, TRIM28, ZBTB16

Column: ab-25-0108-Supplementary-6.xlsx-Sheet1-Unnamed_4
Genes (449): AATF, ACACA, ACE, ACHE, ACSL3, ACTA1, ACTL6A, ADIPOQ, ADK, AFF1, AFF4, ALOX5, ALYREF, ANGPT2, ANLN, ANP32B, ANPEP, ANXA6, APAF1, AR, ARHGEF1, ASAP1, ATF3, AURKA, BARD1, BASP1, BCKDHB, BCL2, BIRC5, BLM, BMP4, BRCA1, BRCA2, BRIP1, BTK, BUB1, BUB1B, C1QBP, CAD, CAMK1G, CAMK4, CAMKK2, CASP7, CAV1, CAV2, CBX1, CBX7, CCL4, CCNA2, CCND1, CCNE2, CCNY, CCT3, CCT6A, CCT8, CD247, CD274, CD36, CD3D, CD44, CD79B, CDC20, CDC42BPB, CDC45, CDH2, CDK1, CDKN1A, CDKN2A, CDT1, CENPC, CENPF, CENPT, CENPU, CEP170, CHAF1B, CHD2, CHD5, CHEK1, CHRM2, CIRBP, CIT, CKAP2, CKAP4, CLIP1, CLSPN, COPS5, CRAT, CREM, CRYAB, CSE1L, CSF1R, CSNK2B, CTNNA1, CTPS1, CXCL12, CYLD, CYP3A4, DAB2, DAPK1, DAPK2, DARS2, DBN1, DDX24, DDX50, DGUOK, DKC1, DKK1, DLC1, DLGAP5, DMAP1, DNA2, DNASE1, DNM1L, DNM3, DPM1, DSG2, DTX3L, DUT, EARS2, EBNA1BP2, ECT2, EDN1, EFTUD2, EIF2AK2, EIF3B, ELK4, ERRFI1, ESCO2, ETV6, EXO1, EXOSC2, EZR, FANCC, FARS2, FAS, FEN1, FGFR1, FKBP5, FTSJ3, FUBP1, G3BP1, GAB2, GART, GATA4, GBF1, GFPT1, GHR, GK, GLI3, GMNN, GNE, GRIA2, GRIN1, GRSF1, GTF2H4, GTPBP3, HCLS1, HELLS, HIPK2, HJURP, HLCS, HMG20A, HMGB2, HMGCR, HNRNPM, HSP90AB1, IGF2, IKBKE, IKZF1, IKZF3, IL10RA, IL15, IL1B, IL2, IL2RA, IMPDH2, INCENP, INPP5D, INS, IRF1, IRF2, IRF7, ITGA6, ITGB2, ITGB4, ITPR1, JAK1, JARID2, KAT2B, KIF11, KIF20A, KIF23, KIF2C, KIF4A, KLF5, KPNA2, KPNB1, KRT19, KSR1, L3MBTL1, LCP1, LCP2, LEO1, LGALS1, LGALS3, LIG3, LIMA1, LIMD1, LMBRD1, LMNB1, LMNB2, LMO7, LRBA, LRRK2, LYAR, LYN, MAD2L1, MAP1B, MAP3K13, MAP3K15, MAP3K8, MAPK10, MAPK12, MARCKSL1, MAST3, MASTL, MATK, MBD3, MCL1, MCM10, MCM2, MCM5, MCM6, MCPH1, MITF, MKI67, MMP1, MMP13, MMP9, MPHOSPH10, MSH2, MTHFD1, MTHFR, MTOR, MYBBP1A, MYBL2, MYC, MYCN, MYLK, MYOCD, NAP1L4, NARS2, NASP, NAT10, NCAPD2, NCAPD3, NEDD4L, NEFM, NEK1, NEK2, NFAT5, NFATC2, NOB1, NOC2L, NONO, NOP2, NOP56, NOP58, NOTCH2, NOX1, NPM3, NR1H4, NRP1, NUCLEOLIN, OPRM1, ORC1, P2RX7, PAICS, PAK1, PARP1, PARP9, PASK, PAX6, PBK, PBRM1, PC, PCBP2, PCK1, PCNA, PEBP1, PER2, PFKFB3, PFKP, PHF20L1, PHGDH, PHLPP1, PIK3CG, PIM3, PKD2, PLAU, PLCB2, PLCG1, PLCG2, PLK1, PLK2, PLK4, POLDIP2, POLE3, POLR1C, POLR2E, POP1, PPARA, PPARG, PPM1A, PPP1R12A, PPP1R14C, PPP2R1B, PRC1, PRDX4, PRKAR1B, PRKCA, PRNP, PSPC1, PTGER4, PTGS2, PTN, PTPN6, PTPRC, PTPRE, PTPRJ, PTTG1, PUS1, PWP1, RAB8A, RACGAP1, RAD51, RAN, RBBP7, RBBP8, RBL1, RDX, REL, RELA, RET, RFC3, RFC4, RFC5, RNF169, ROS1, RPA3, RPL18A, RPL4, RPS14, RRM2, RSL1D1, RUNX1, RUNX1T1, RUVBL1, S100A11, S100A9, SAG, SAP30BP, SCG5, SCRIB, SERBP1, SET, SF3A3, SFXN2, SGPL1, SIRT6, SKI, SLC25A4, SLC6A4, SLC9A3, SMC2, SNAI1, SNAI2, SNCA, SND1, SNRPA1, SNRPB, SNRPD1, SNRPE, SNRPG, SNU13, SOAT1, SOCS1, SOCS3, SORBS2, SOS2, SOX9, SP3, SPAG5, SPI1, STAR, STAT1, STAT3, STC2, STIL, STK38L, STK39, STMN1, STMN2, SUCLG1, SYK, SYNCRIP, TERF1, TFDP1, TGFA, TGFBR2, TGM2, THRAP3, TLE1, TLR4, TMPO, TNFAIP3, TNFSF10, TOP2A, TPM1, TPPP, TPX2, TRA2B, TRIM25, TRIM28, TTK, TUBB2A, TUBB3, TXK, UBE2C, UBE2E1, UBR4, UHRF1, UNG, UTP18, UTRN, VIM, VRK1, VWF, WDR77, WEE1, WNK2, WWOX, XPC, XRN1, YBX3, ZBTB16, ZC3HAV1, ZMYM2, ZZEF1
